Paper: PMC7930053
Source: Rummagene, which extracts columns of genes from supplementary tables. Genes are given as human symbols even where the study used another organism, and not in the table's order.

Column: 41467_2021_21738_MOESM11_ESM.xlsx-Figure_4c-Unnamed_0; 41467_2021_21738_MOESM11_ESM.xlsx-Figure_4c-Unnamed_19
Genes (26): PSMA1, PSMA2, PSMA4, PSMA6, PSMA7, PSMA8, PSMB1, PSMB2, PSMB3, PSMB5, PSMB6, PSMC1, PSMC2, PSMC4, PSMC5, PSMC6, PSMD1, PSMD11, PSMD12, PSMD13, PSMD14, PSMD2, PSMD3, PSMD6, PSMD8, UBR4

Column: 41467_2021_21738_MOESM11_ESM.xlsx-Figure_4d-Unnamed_7
Genes (49): ITGB1BP2, PSMA1, PSMA2, PSMA3, PSMA4, PSMA5, PSMA6, PSMA7, PSMB1, PSMB10, PSMB2, PSMB3, PSMB4, PSMB5, PSMB6, PSMB7, PSMB8, PSMB9, PSMC1, PSMC2, PSMC3, PSMC3IP, PSMC4, PSMC5, PSMC6, PSMD1, PSMD10, PSMD11, PSMD12, PSMD13, PSMD14, PSMD2, PSMD3, PSMD4, PSMD5, PSMD6, PSMD7, PSMD8, PSMD9, PSME1, PSME2, PSME3, PSME4, PSMF1, PSMG1, PSMG2, PSMG3, PSMG4, UBR4
